Paper: PMC6736983
Source: Rummagene, which extracts columns of genes from supplementary tables. Genes are given as human symbols even where the study used another organism, and not in the table's order.

Column: 41419_2019_1879_MOESM1_ESM.docx-0-Gene_symbol
Caption: is important for promoting the storage of tryptase in MC granules and for enzymatic activity3**1**  Suppl Table 1
Genes (10): ENO1, EEF1A1, CD9, ACTB, GAPDH, HSP90AA1, HSPA8, ANXA2, CD81, CD63
